Source: Rummagene, which extracts columns of genes from supplementary tables. Genes are given as human symbols even where the study used another organism, and not in the table's order.

Genes (30): SLC31A2 UGT8 VEZF1 RASSF2 ST18 HSPB1 HDAC1 YAP1 AGT ERBB3 MAL NOTCH2 FERMT2 EPS8 PBXIP1 HSPA2 MSN SSPN ADD3 SOX9 PON2 LPAR1 SLC44A1 TF DAAM2 KLK6 SOX10 PRDX6 ATP1A2 GJA1
Column: NIHMS1944292-supplement-Tables_s1-s4.docx-3-Gene

Genes (30): FA2H GLRB IFITM2 NDE1 OGN DDX1 ATP6V1C1 GOT1 PSMD1 PCMT1 ENO2 SH3GL2 GLTP ATP6V1B2 TJAP1 IL4R ATP6V1E1 IFITM3 SERPINI1 PFN2 GABRG2 GUCY1B1 AMPH CLIC1 MAPK9 COL1A2 STAT3 SCG5 TNFRSF1A TIMP1
Column: NIHMS1944292-supplement-Tables_s1-s4.docx-3-Gene_1

Genes (29): CAP2 SLC25A12 BBX SYT1 REEP1 SP1 IQGAP1 STMN2 PEX11B INA TAGLN3 TYK2 RAPGEFL1 SNAP91 VCAN KAT2B SMAD5 GHITM TUBA4A YWHAB UCHL1 CTNNA1 STXBP1 SNAP23 RBM10 YWHAZ MLLT11 TJP1 SYPL1
Column: NIHMS1944292-supplement-Tables_s1-s4.docx-3-Gene_2

Paper: PMC10698199
